Gene lists read by software from the paper's tables and supplementary files (Rummagene). Names were converted to human gene symbols, whatever the organism studied; row order is not kept.

Genes (6): CACNA1A, JUP, POMT1, TRB, TTL, TWIST1
Column: 12957_2016_Article_1079.nxml--Unnamed_0
Caption: conditions and stages of tumors (Table 2). Postoperative pathology showed different histopathological conclusions (Table **3**)  Treatment characteristics and follow-upPRBTRBLNDRBISCSBICTRTTTLPG

Paper: PMC5270252
